Paper: PMC6800510 (part 2 of 2)
Source: Rummagene, which extracts columns of genes from supplementary tables. Genes are given as human symbols even where the study used another organism, and not in the table's order.

Column: supp_071423.119_Supplemental_Table_S2.xlsx-TALS_Fibro_U12_IR-geneID
Caption: Supplemental Material
Genes (353): ACTR10 ADAT2 AHCTF1 AIRIM ALG12 ALG3 ALG6 ALG8 AP1M1 AP2A1 AP2A2 AP4E1 AP4S1 ARL2 ARMC9 ARPC5 ARPC5L ASCC2 ATG3 ATG9A ATP6V1A ATXN10 BAZ1B BRMS1 BRMS1L BTAF1 C17orf75 C2CD3 CACNA1C CAPN1 CAPN2 CAPNS1 CCDC28A CCDC43 CCNK CCNT1 CCNT2 CDC50A CENATAC CEP164 CEP170 CEP170B CFAP69 CGRRF1 CHD1L CHD3 CHD4 CIBAR1 CIP2A CLCN7 CNIH4 CNST CRAMP1 CRNKL1 CRTC2 CRTC3 CRYZL1 CTNNBL1 CUEDC1 CUL1 CUL2 CUL4A CUL4B CYBA DCAF1 DCAF4 DCP2 DCTN3 DCTN6 DDB1 DDX18 DERL1 DERL2 DIAPH1 DIAPH2 DNAAF9 DOCK1 DOCK5 DONSON DRG2 DYNC1LI1 DYNC1LI2 E2F3 E2F4 E2F5 E2F6 EDC4 EED EFL1 EIF3I EIF3K EML1 EML2 EML3 EML4 ERCC5 EXOSC2 EXOSC5 EXOSC9 FIG4 FRA10AC1 GAK GAR1 GARS1 GATD3 GBE1 GBP1 GBP2 GBP3 GFUS GMFB GOLGA7 GOSR1 GPAA1 GPN2 HARS1 HARS2 HDHD5 HECTD2 HNRNPL HNRNPLL HNRNPM HPS1 HSBP1L1 ICE1 IFT122 IFT74 IFT80 IK INPP5B INSIG2 INTS10 INTS7 INTS8 IP6K1 IP6K2 IPO5 IPO9 KANSL2 KCMF1 KIFAP3 KRTCAP2 LLGL1 LMBR1L LSM5 LZTR1 MAEA MAGT1 MAPK1 MAPK11 MAPK12 MAPK14 MAPK8 MAPK9 MARCHF6 MATN3 MAU2 MBTPS2 MCMBP MCTS1 MED23 MIOS MLXIP MORC3 MORC4 MSH3 MTG1 MYH10 MYH9 MYO1E MYSM1 NAA15 NAA16 NAA20 NAA60 NAPG NCBP1 NCBP2 NLK NOL11 NOL8 NOP2 NR2C2AP NUP160 NUP205 OCRL ODR4 ORC3 PARP1 PAXIP1 PCID2 PCNX1 PCNX2 PCNX3 PCTP PFDN5 PHB2 PHYH PIGB PIGN PLCD1 PLCD3 POLR2E POLR2K POLR3H PPIL4 PPME1 PPP2R2A PPP2R2D PPP5C PSMA1 PSMC4 PSME3IP1 PTEN RAB6A RABL2A RABL2B RAF1 RALGAPA1 RANBP17 RAPGEF1 RCL1 RECQL5 RELCH RFC5 RFX7 RHBDD2 RINT1 RMP64 RNF121 RNF123 RNF220 RNPC3 RPF1 RPL4 RPP30 SACM1L SBNO1 SBNO2 SELENOM SETD1A SETD1B SFI1 SLC12A4 SLC12A6 SLC12A9 SLC25A30 SLC30A5 SLC66A1 SLC66A3 SLC8B1 SLC9A8 SLC9A9 SMAP1 SMAP2 SMC3 SMPD4 SMS SMYD2 SMYD3 SNRPE SPAG16 SPCS2 SPCS3 SPEG SPG11 SPTSSA SRI SRP68 SRP72 SRPK2 SRSF10 SSR3 STK11 STX6 STX8 STXBP5 SUDS3 TAF1C TAF2 TAPT1 TBCK TCEA1 TCEA2 TCEA3 TCP1 TEPSIN TGS1 THOC2 TM2D1 TMEM107 TMEM150A TMEM161A TMEM181 TMEM231 TMEM258 TMEM33 TMEM41B TMEM80 TMEM87A TMEM87B TNPO1 TNPO2 TOP6BL TRAPPC10 TRAPPC8 TRIT1 TSPYL2 TTC23 TXNRD2 UBA3 UBL5 UBR3 UBXN4 UFD1 UPF1 USO1 USP10 USP14 USP21 VAC14 VASH1 VBP1 VEZT VPS11 VPS35 VPS35L WDFY1 WDFY2 WDR1 WDR11 WDR27 WDR41 WDR91 WLS XPO4 XPO5 XPO7 XRCC5 ZC3H4 ZC3H6 ZC3H8 ZC3HC1 ZCCHC8 ZDHHC1 ZDHHC13 ZDHHC14 ZDHHC16 ZDHHC17 ZDHHC18 ZDHHC5 ZDHHC9 ZFC3H1

Column: supp_071423.119_Supplemental_Table_S2.xlsx-TALS_Fibro_SS_switch_KS-geneName; supp_071423.119_Supplemental_Table_S2.xlsx-TALS_Fibro_SS_switch_KS-geneID
Caption: Supplemental Material
Genes (6): CENATAC IFT80 INTS10 NCBP2 TAPT1 VPS11

Column: supp_071423.119_Supplemental_Table_S2.xlsx-TALS_Amnio_U12_IR-geneName
Caption: Supplemental Material
Genes (176): AHCTF1 ALG12 AP1M1 AP2A2 ARPC5 ARPC5L ASCC2 ATG3 ATP6V1A BTAF1 C17orf75 C2CD3 CAPN1 CAPN2 CCDC28A CCNK CCNT2 CDC50A CDK5 CEP164 CEP170 CEP170B CGRRF1 CHD4 CIAO2B CIP2A CLCN7 CNIH4 CNST CRNKL1 CRTC2 CRTC3 CRYZL1 CUEDC1 CUL1 CUL4A DCTN6 DERL2 DIAPH1 DONSON DRAM2 DYNC1LI1 DYNC1LI2 E2F6 EED EIF3I EML2 EML3 EML4 ERCC5 EXOSC9 FIG4 FRA10AC1 GAK GBP1 GBP2 GMFB GOSR1 GPAA1 HDHD5 HECTD2 HNRNPL HNRNPM ICE1 IFT122 IFT74 IFT80 INSIG1 IPO5 KANSL2 KCMF1 KIFAP3 LSM12 LZTR1 MAGT1 MAPK1 MAPK11 MAPK12 MAPK14 MAPK8 MAPK9 MARCHF6 MCMBP MCTS1 MED23 MLXIP MYH10 MYH9 NAA16 NAA20 NAA38 NAA60 NCBP1 NCBP2 NOL11 NOL8 NUP160 PAXIP1 PCNX2 PCTP PIGB PLCD1 PLCD3 POLR1E POLR2E PPIL4 PPME1 PPP2R2A PPP2R2D PSMA1 PSME3IP1 PTEN RAB6A RABL2B RAPGEF1 RECQL5 RELCH RHBDD2 RMP64 RNF123 RPL4 SACM1L SETD1A SFI1 SLC12A9 SLC30A5 SLC66A3 SLC8B1 SLC9A8 SMAP2 SMPD4 SMS SMYD3 SPAG16 SPCS2 SPEG SPG11 SPTSSA SRP72 SRPK1 SRPK2 SRSF10 SSR3 STXBP5 SUDS3 TBCK TCEA1 TCEA2 TCTN1 TGS1 THOC2 TMEM107 TMEM161B TMEM258 TMEM41B TMEM87A TRIT1 TSPYL2 TXNRD2 UBXN4 USO1 USP14 USP21 VAC14 VBP1 VEZT VPS35L WDFY1 WDR1 WDR11 WDR41 XRCC5 ZC3HC1 ZCCHC8 ZDHHC1 ZFC3H1

Column: supp_071423.119_Supplemental_Table_S2.xlsx-TALS_Amnio_U12_IR-geneID
Caption: Supplemental Material
Genes (177): AHCTF1 ALG12 AP1M1 AP2A2 ARPC5 ARPC5L ASCC2 ATG3 ATP6V1A BTAF1 C17orf75 C2CD3 CAPN1 CAPN2 CCDC28A CCNK CCNT2 CDC50A CDK5 CEP164 CEP170 CEP170B CGRRF1 CHD4 CIAO2B CIP2A CLCN7 CNIH4 CNST CRNKL1 CRTC2 CRTC3 CRYZL1 CUEDC1 CUL1 CUL4A DCTN6 DERL2 DIAPH1 DONSON DRAM2 DYNC1LI1 DYNC1LI2 E2F6 EED EIF3I EML2 EML3 EML4 ERCC5 EXOSC9 FIG4 FRA10AC1 GAK GARS1 GBP1 GBP2 GMFB GOSR1 GPAA1 HDHD5 HECTD2 HNRNPL HNRNPM ICE1 IFT122 IFT74 IFT80 INSIG1 IPO5 KANSL2 KCMF1 KIFAP3 LSM12 LSM8 LZTR1 MAGT1 MAPK1 MAPK11 MAPK12 MAPK14 MAPK8 MAPK9 MARCHF6 MCMBP MCTS1 MED23 MLXIP MYH10 MYH9 NAA16 NAA20 NAA60 NCBP1 NCBP2 NOL11 NOL8 NUP160 PAXIP1 PCNX2 PCTP PIGB PLCD1 PLCD3 POLR1E POLR2E PPIL4 PPME1 PPP2R2A PPP2R2D PSMA1 PSME3IP1 PTEN RAB6A RABL2B RAPGEF1 RECQL5 RELCH RHBDD2 RMP64 RNF123 RPL4 SACM1L SETD1A SFI1 SLC12A9 SLC30A5 SLC66A3 SLC8B1 SLC9A8 SMAP2 SMPD4 SMS SMYD3 SPAG16 SPCS2 SPEG SPG11 SPTSSA SRP72 SRPK1 SRPK2 SRSF10 SSR3 STXBP5 SUDS3 TBCK TCEA1 TCEA2 TCTN1 TGS1 THOC2 TMEM107 TMEM161B TMEM258 TMEM41B TMEM87A TRIT1 TSPYL2 TXNRD2 UBXN4 USO1 USP14 USP21 VAC14 VBP1 VEZT VPS35L WDFY1 WDR1 WDR11 WDR41 XRCC5 ZC3HC1 ZCCHC8 ZDHHC1 ZFC3H1

Column: supp_071423.119_Supplemental_Table_S2.xlsx-TALS_LCL_U12_IR-geneName
Caption: Supplemental Material
Genes (420): ACTL6A ACTR10 ADAT2 AHCTF1 AIRIM ALG12 ALG3 ALG6 ALG8 AP1M1 AP2A1 AP2A2 AP4E1 AP4S1 ARL2 ARMC9 ARPC5 ARPC5L ASCC2 ATG9A ATP6V1A ATXN10 BAZ1B BRAF BRCC3 BRF1 BRMS1 BRMS1L BTAF1 C17orf75 C2CD3 C5orf34 CAMKMT CAPN1 CAPN2 CAPNS1 CCDC134 CCDC28A CCDC28B CCDC43 CCNK CCNT1 CCNT2 CDC45 CDC50A CDIN1 CDK5 CEP164 CEP170 CEP41 CGRRF1 CHD1L CHD3 CHD4 CIAO2B CIBAR1 CIP2A CLCN6 CLCN7 CNEP1R1 CNIH4 CNST COA3 CRAMP1 CRNKL1 CRTC2 CRTC3 CRYZL1 CTNNBL1 CUL1 CUL2 CUL4A CUL4B CYBA DAP3 DCAF1 DCAF4 DCP2 DCTN3 DCTN6 DDB1 DDX18 DDX54 DERL1 DERL2 DIAPH1 DIAPH2 DIAPH3 DNA2 DOCK2 DONSON DRAM1 DRAM2 DRAP1 DRG2 DYNC1LI1 DYNC1LI2 E2F1 E2F2 E2F3 E2F4 E2F5 E2F6 EDC4 EED EIF3I EIF3K ELOF1 EML2 EML3 EML4 ERCC5 EXO1 EXOSC1 EXOSC2 EXOSC5 EXOSC9 FCHO1 FIG4 FIRRM FKBP3 FRA10AC1 GAK GAR1 GATD3 GBE1 GBP1 GBP2 GBP3 GBP4 GBP5 GFUS GJA9 GMFB GOLGA7 GOSR1 GPAA1 GPN1 GPN2 GTF2H3 HARS1 HARS2 HDHD5 HIP1 HMBS HNRNPL HNRNPLL HNRNPM HPS1 HSBP1 HTT ICE1 IFT122 IFT74 IFT88 IK INPP5B INSIG1 INSIG2 INTS10 INTS4 INTS7 INTS8 IP6K1 IP6K2 IPO11 IPO4 IPO5 IPO9 KANSL2 KCMF1 KIAA1328 KIFAP3 KRTCAP2 LMBR1 LMBR1L LSG1 LSM12 LSM5 LZTR1 MAEA MAGT1 MAPK1 MAPK11 MAPK12 MAPK13 MAPK14 MAPK8 MAPK9 MARCHF6 MAU2 MBTPS2 MCMBP MCTS1 MED14 MED23 MEI1 MIOS MORC3 MSH3 MTBP MTG1 MYEF2 MYH10 MYH9 MYO1E MYSM1 NAA15 NAA16 NAA20 NAA38 NAA60 NAPG NAT10 NCBP1 NCBP2 NEDD1 NLK NOL11 NOL8 NOP2 NR2C2AP NUP107 NUP155 NUP160 NUP205 NUP210 ODR4 ORC3 OXCT1 PARP1 PAXIP1 PCID2 PCNX1 PCNX3 PCTP PCYT2 PDCD11 PDE6D PEX16 PFDN5 PHB2 PIGB PIGN PLCB2 PLCB3 POLA2 POLE2 POLR1E POLR2E POLR2K POLR3C POLR3H PPIL4 PPME1 PPP2R2A PPP2R2D PPP5C PRIM1 PRMT1 PSMA1 PSMC4 PSME3IP1 PTEN PUS10 RAB6A RABGGTA RABL2A RABL2B RAF1 RALGAPA1 RALGAPA2 RAPGEF1 RASGRP1 RASGRP3 RCL1 RECQL5 RELCH RFC5 RFX5 RFX7 RHBDD2 RHBDD3 RINT1 RMP64 RNF121 RNF123 RNF220 RNPC3 RPF1 RPL4 RPP30 SACM1L SBNO1 SBNO2 SETD1A SETD1B SFI1 SLC12A4 SLC12A6 SLC12A7 SLC12A9 SLC25A14 SLC25A30 SLC30A5 SLC35B4 SLC35E3 SLC44A2 SLC66A1 SLC9A6 SLC9A7 SLC9A8 SLC9A9 SMAP1 SMAP2 SMC3 SMPD4 SMS SMYD2 SMYD3 SNRPE SPAG16 SPC24 SPCS2 SPCS3 SPG11 SPTSSA SRI SRP68 SRP72 SRPK1 SRPK2 SRSF10 SSR2 SSR3 SSU72 STK11 STX10 STX6 STX8 STXBP5 SUDS3 TAF1C TAF2 TAPT1 TBCE TBCK TCEA1 TCEA2 TCP1 TCTN3 TEPSIN TGS1 THOC2 TM2D1 TMEM161A TMEM161B TMEM181 TMEM258 TMEM33 TMEM41B TMEM80 TMEM87A TMEM87B TNPO1 TNPO2 TRAIP TRAPPC10 TRAPPC2 TRAPPC2L TRAPPC8 TRIT1 TSPAN31 TSPYL2 TTC23 TXNRD2 UBA3 UBL5 UBR3 UBXN4 UFD1 UPF1 USO1 USP10 USP14 USP21 VAC14 VASH2 VBP1 VEZT VPS11 VPS16 VPS25 VPS35 VPS35L VPS52 WDFY1 WDFY2 WDR1 WDR11 WDR41 WDR91 XPO4 XPO5 XPO7 XRCC5 ZC3H4 ZC3H8 ZC3HC1 ZCCHC8 ZDHHC13 ZDHHC14 ZDHHC16 ZDHHC17 ZDHHC18 ZDHHC5 ZDHHC8 ZDHHC9 ZFC3H1 ZPR1

Column: supp_071423.119_Supplemental_Table_S2.xlsx-TALS_LCL_U12_IR-geneID
Caption: Supplemental Material
Genes (421): ACTL6A ACTR10 ADAT2 AHCTF1 AIRIM ALG12 ALG3 ALG6 ALG8 AP1M1 AP2A1 AP2A2 AP4E1 AP4S1 ARL2 ARMC9 ARPC5 ARPC5L ASCC2 ATG9A ATP6V1A ATXN10 BAZ1B BRAF BRCC3 BRF1 BRMS1 BRMS1L BTAF1 C17orf75 C2CD3 C5orf34 CAMKMT CAPN1 CAPN2 CAPNS1 CCDC134 CCDC28A CCDC28B CCDC43 CCNK CCNT1 CCNT2 CDC45 CDC50A CDIN1 CDK5 CEP164 CEP170 CEP41 CGRRF1 CHD1L CHD3 CHD4 CIAO2B CIBAR1 CIP2A CLCN6 CLCN7 CNEP1R1 CNIH4 CNST COA3 CRAMP1 CRNKL1 CRTC2 CRTC3 CRYZL1 CTNNBL1 CUL1 CUL2 CUL4A CUL4B CYBA DAP3 DCAF1 DCAF4 DCP2 DCTN3 DCTN6 DDB1 DDX18 DDX54 DERL1 DERL2 DIAPH1 DIAPH2 DIAPH3 DNA2 DOCK2 DONSON DRAM1 DRAM2 DRAP1 DRG2 DYNC1LI1 DYNC1LI2 E2F1 E2F2 E2F3 E2F4 E2F5 E2F6 EDC4 EED EFL1 EIF3I EIF3K ELOF1 EML2 EML3 EML4 ERCC5 EXO1 EXOSC1 EXOSC2 EXOSC5 EXOSC9 FCHO1 FIG4 FIRRM FKBP3 FRA10AC1 GAK GAR1 GARS1 GATD3 GBE1 GBP1 GBP2 GBP3 GBP4 GBP5 GFUS GJA9 GMFB GOLGA7 GOSR1 GPAA1 GPN1 GPN2 GTF2H3 HARS1 HARS2 HDHD5 HIP1 HMBS HNRNPL HNRNPLL HNRNPM HPS1 HSBP1 HTT ICE1 IFT122 IFT74 IFT88 IK INPP5B INSIG1 INSIG2 INTS10 INTS4 INTS7 INTS8 IP6K1 IP6K2 IPO11 IPO4 IPO5 IPO9 KANSL2 KCMF1 KIAA1328 KIFAP3 KRTCAP2 LMBR1 LMBR1L LSG1 LSM12 LSM5 LSM8 LZTR1 MAEA MAGT1 MAPK1 MAPK11 MAPK12 MAPK13 MAPK14 MAPK8 MAPK9 MARCHF6 MAU2 MBTPS2 MCMBP MCTS1 MED14 MED23 MEI1 MIOS MORC3 MSH3 MTBP MTG1 MYEF2 MYH10 MYH9 MYO1E MYSM1 NAA15 NAA16 NAA20 NAA60 NAPG NAT10 NCBP1 NCBP2 NEDD1 NLK NOL11 NOL8 NOP2 NR2C2AP NUP107 NUP155 NUP160 NUP205 NUP210 ODR4 ORC3 OXCT1 PARP1 PAXIP1 PCID2 PCNX1 PCNX3 PCTP PCYT2 PDCD11 PDE6D PEX16 PFDN5 PHB2 PIGB PIGN PLCB2 PLCB3 POLA2 POLE2 POLR1E POLR2E POLR2K POLR3C POLR3H PPIL4 PPME1 PPP2R2A PPP2R2D PPP5C PRIM1 PRMT1 PSMA1 PSMC4 PSME3IP1 PTEN PUS10 RAB6A RABGGTA RABL2A RABL2B RAF1 RALGAPA1 RALGAPA2 RAPGEF1 RASGRP1 RASGRP3 RCL1 RECQL5 RELCH RFC5 RFX5 RFX7 RHBDD2 RHBDD3 RINT1 RMP64 RNF121 RNF123 RNF220 RNPC3 RPF1 RPL4 RPP30 SACM1L SBNO1 SBNO2 SETD1A SETD1B SFI1 SLC12A4 SLC12A6 SLC12A7 SLC12A9 SLC25A14 SLC25A30 SLC30A5 SLC35B4 SLC35E3 SLC44A2 SLC66A1 SLC9A6 SLC9A7 SLC9A8 SLC9A9 SMAP1 SMAP2 SMC3 SMPD4 SMS SMYD2 SMYD3 SNRPE SPAG16 SPC24 SPCS2 SPCS3 SPG11 SPTSSA SRI SRP68 SRP72 SRPK1 SRPK2 SRSF10 SSR2 SSR3 SSU72 STK11 STX10 STX6 STX8 STXBP5 SUDS3 TAF1C TAF2 TAPT1 TBCK TCEA1 TCEA2 TCP1 TCTN3 TEPSIN TGS1 THOC2 TM2D1 TMEM161A TMEM161B TMEM181 TMEM258 TMEM33 TMEM41B TMEM80 TMEM87A TMEM87B TNPO1 TNPO2 TRAIP TRAPPC10 TRAPPC2 TRAPPC2L TRAPPC8 TRIT1 TSPAN31 TSPYL2 TTC23 TXNRD2 UBA3 UBL5 UBR3 UBXN4 UFD1 UPF1 USO1 USP10 USP14 USP21 VAC14 VASH2 VBP1 VEZT VPS11 VPS16 VPS25 VPS35 VPS35L VPS52 WDFY1 WDFY2 WDR1 WDR11 WDR41 WDR91 XPO4 XPO5 XPO7 XRCC5 ZC3H4 ZC3H8 ZC3HC1 ZCCHC8 ZDHHC13 ZDHHC14 ZDHHC16 ZDHHC17 ZDHHC18 ZDHHC5 ZDHHC8 ZDHHC9 ZFC3H1 ZPR1

Column: supp_071423.119_Supplemental_Table_S2.xlsx-TALS_LCL_U12-U12_AS_KS-geneName; supp_071423.119_Supplemental_Table_S2.xlsx-TALS_LCL_U12-U12_AS_KS-geneID
Caption: Supplemental Material
Genes (6): BTAF1 KANSL2 MAPK8 SRSF10 THOC2 ZDHHC16

Column: supp_071423.119_Supplemental_Table_S2.xlsx-TALS_LCL_SS_switch_KS-geneName
Caption: Supplemental Material
Genes (43): ACTL6A CENATAC CGRRF1 CRNKL1 CRYZL1 DCAF1 DERL3 DRAM2 EED FIG4 FIRRM GAK IFT74 INSIG1 INTS10 KRTCAP2 NAA38 NCBP2 OCRL PCID2 PFDN5 PPP2R2A RAPGEF1 RASGRP1 RPP30 SFI1 SLC9A7 SNRPE SSR3 STX6 TAF2 TMEM161B TMEM181 TMEM258 TMEM33 TSPAN31 UBE2H VPS11 VPS35 WDR41 ZC3H8 ZCCHC8 ZDHHC16

Column: supp_071423.119_Supplemental_Table_S2.xlsx-TALS_LCL_SS_switch_KS-geneID
Caption: Supplemental Material
Genes (43): ACTL6A CENATAC CGRRF1 CRNKL1 CRYZL1 DCAF1 DERL3 DRAM2 EED FIG4 FIRRM GAK IFT74 INSIG1 INTS10 KRTCAP2 LSM8 NCBP2 OCRL PCID2 PFDN5 PPP2R2A RAPGEF1 RASGRP1 RPP30 SFI1 SLC9A7 SNRPE SSR3 STX6 TAF2 TMEM161B TMEM181 TMEM258 TMEM33 TSPAN31 UBE2H VPS11 VPS35 WDR41 ZC3H8 ZCCHC8 ZDHHC16

Column: supp_071423.119_Supplemental_Table_S2.xlsx-TALS_LCL_SS_switch_VT-geneName; supp_071423.119_Supplemental_Table_S2.xlsx-TALS_LCL_SS_switch_VT-geneID
Caption: Supplemental Material
Genes (9): CNIH4 EXOSC9 INSIG1 MAPK8 NEDD1 PRMT1 TSPAN31 VASH2 ZDHHC16

Column: supp_071423.119_Supplemental_Table_S2.xlsx-RFMN_NBC_U12_IR-geneName
Caption: Supplemental Material
Genes (255): ACTL6A ACTR10 ALG12 ALG3 ALG8 AP1M1 AP2A1 AP2A2 AP4M1 ARL16 ARL2 ARPC5 ARPC5L ASCC2 ATG3 ATG9A ATP6V1A BRF1 BRMS1 CACNA2D3 CAPN1 CAPN2 CAPNS1 CCDC28A CCNK CDC50A CDK5 CEP164 CHD1L CHD3 CHD4 CIAO2B CLCN7 CNEP1R1 CNIH4 CNST COA3 CRNKL1 CRTC2 CRYZL1 CTNNBL1 CUL4A CYBA DAP3 DCAF1 DCTN3 DCTN6 DDB1 DDX18 DDX54 DERL1 DERL2 DERL3 DIAPH1 DOCK2 DRAM2 DRAP1 DRG2 DYNC1LI1 E2F4 EDC4 EED EIF3I EIF3K ELOF1 EML2 EML3 ERCC5 EXOSC1 EXOSC2 EXOSC5 EXOSC9 FCHO1 FKBP3 FRA10AC1 GAR1 GATD3 GBP1 GBP2 GBP4 GBP5 GFUS GJA9 GOLGA7 GOSR1 GPAA1 GPN1 HARS1 HARS2 HDHD5 HMBS HNRNPL HNRNPLL HNRNPM HPS1 HSBP1 HTT IFT122 IK INPP5B INSIG1 INSIG2 INTS10 INTS4 INTS8 IP6K1 IP6K2 IPO4 IPO5 IPO9 KANSL2 KCMF1 KIFAP3 KRTCAP2 LAGE3 LLGL2 LMBR1L LSM12 LSM5 LZTR1 MAEA MAPK1 MAPK13 MARCHF6 MCMBP MCTS1 MED23 MEI1 MLST8 MLXIP MTG1 MYH9 NAA20 NAA60 NAT10 NCBP1 NCBP2 NOL11 NOP2 NUP205 ORC3 PARP1 PAXIP1 PCID2 PCNX3 PCTP PCYT2 PEX16 PHB2 PLCB2 PLCB3 POLA2 POLR1E POLR2E POLR2K POLR3C POLR3H PPIL4 PPP2R2A PPP2R2D PPP5C PSMA1 PSMC4 PSME3IP1 RAB6A RABGGTA RAPGEF1 RASGRP2 RASGRP4 RELCH RFX5 RHBDD2 RINT1 RMP64 RNF121 RNF123 RNF220 RNPC3 RPF1 RPL4 RPP30 SACM1L SBNO2 SELENOM SETD1A SETD1B SLC12A4 SLC12A6 SLC12A7 SLC25A14 SLC30A5 SLC44A2 SLC66A1 SLC66A3 SLC8B1 SMAP1 SMAP2 SMC3 SMPD4 SMS SNRPE SPCS2 SPCS3 SRI SRP68 SRP72 SSR2 SSR3 SSU72 STK11 STX10 STX6 STX8 TAF1C TCEA1 TCEA2 TCEA3 TCP1 TCTN3 TEPSIN TGS1 THOC2 TMEM150A TMEM161A TMEM258 TMEM33 TMEM80 TMEM87A TRAPPC10 TSPAN31 TXNRD2 UBA3 UBL5 UFD1 UPF1 USP10 USP14 USP21 VAC14 VBP1 VPS16 VPS25 VPS35 VPS35L VPS52 WDFY1 WDR1 WDR11 WLS XPO7 XRCC5 ZC3H4 ZDHHC18 ZDHHC5 ZPR1

Column: supp_071423.119_Supplemental_Table_S2.xlsx-RFMN_NBC_U12_IR-geneID
Caption: Supplemental Material
Genes (256): ACTL6A ACTR10 ALG12 ALG3 ALG8 AP1M1 AP2A1 AP2A2 AP4M1 ARL16 ARL2 ARPC5 ARPC5L ASCC2 ATG3 ATG9A ATP6V1A BRF1 BRMS1 CACNA2D3 CAPN1 CAPN2 CAPNS1 CCDC28A CCNK CDC50A CDK5 CEP164 CHD1L CHD3 CHD4 CIAO2B CLCN7 CNEP1R1 CNIH4 CNST COA3 CRNKL1 CRTC2 CRYZL1 CTNNBL1 CUL4A CYBA DAP3 DCAF1 DCTN3 DCTN6 DDB1 DDX18 DDX54 DERL1 DERL2 DERL3 DIAPH1 DOCK2 DRAM2 DRAP1 DRG2 DYNC1LI1 E2F4 EDC4 EED EIF3I EIF3K ELOF1 EML2 EML3 ERCC5 EXOSC1 EXOSC2 EXOSC5 EXOSC9 FCHO1 FKBP3 FRA10AC1 GAR1 GARS1 GATD3 GBP1 GBP2 GBP4 GBP5 GFUS GJA9 GOLGA7 GOSR1 GPAA1 GPN1 HARS1 HARS2 HDHD5 HMBS HNRNPL HNRNPLL HNRNPM HPS1 HSBP1 HTT IFT122 IK INPP5B INSIG1 INSIG2 INTS10 INTS4 INTS8 IP6K1 IP6K2 IPO4 IPO5 IPO9 KANSL2 KCMF1 KIFAP3 KRTCAP2 LAGE3 LLGL2 LMBR1L LSM12 LSM5 LZTR1 MAEA MAPK1 MAPK13 MARCHF6 MCMBP MCTS1 MED23 MEI1 MLST8 MLXIP MTG1 MYH9 NAA20 NAA60 NAT10 NCBP1 NCBP2 NOL11 NOP2 NUP205 ORC3 PARP1 PAXIP1 PCID2 PCNX3 PCTP PCYT2 PEX16 PHB2 PLCB2 PLCB3 POLA2 POLR1E POLR2E POLR2K POLR3C POLR3H PPIL4 PPP2R2A PPP2R2D PPP5C PSMA1 PSMC4 PSME3IP1 RAB6A RABGGTA RAPGEF1 RASGRP2 RASGRP4 RELCH RFX5 RHBDD2 RINT1 RMP64 RNF121 RNF123 RNF220 RNPC3 RPF1 RPL4 RPP30 SACM1L SBNO2 SELENOM SETD1A SETD1B SLC12A4 SLC12A6 SLC12A7 SLC25A14 SLC30A5 SLC44A2 SLC66A1 SLC66A3 SLC8B1 SMAP1 SMAP2 SMC3 SMPD4 SMS SNRPE SPCS2 SPCS3 SRI SRP68 SRP72 SSR2 SSR3 SSU72 STK11 STX10 STX6 STX8 TAF1C TCEA1 TCEA2 TCEA3 TCP1 TCTN3 TEPSIN TGS1 THOC2 TMEM150A TMEM161A TMEM258 TMEM33 TMEM80 TMEM87A TRAPPC10 TSPAN31 TXNRD2 UBA3 UBL5 UFD1 UPF1 USP10 USP14 USP21 VAC14 VBP1 VPS16 VPS25 VPS35 VPS35L VPS52 WDFY1 WDR1 WDR11 WLS XPO7 XRCC5 ZC3H4 ZDHHC18 ZDHHC5 ZPR1

Column: supp_071423.119_Supplemental_Table_S2.xlsx-RFMN_NBC_SS_switch_KS-geneName
Caption: Supplemental Material
Genes (34): CCDC28B CENATAC CRYZL1 DRAM2 EED GAK HDHD5 HMBS INSIG1 INTS10 KRTCAP2 MYCBP NAA38 NCBP2 PCTP PFDN5 PPP2R2A PPP2R2D RAPGEF1 RASGRP2 RPP30 SLC9A9 SMYD2 SNRPE SSR3 SSU72 TGS1 TMEM258 TSPAN31 UBE2H VPS25 XPO7 ZCCHC8 ZDHHC16

Column: supp_071423.119_Supplemental_Table_S2.xlsx-RFMN_NBC_SS_switch_KS-geneID
Caption: Supplemental Material
Genes (34): CCDC28B CENATAC CRYZL1 DRAM2 EED GAK HDHD5 HMBS INSIG1 INTS10 KRTCAP2 LSM8 MYCBP NCBP2 PCTP PFDN5 PPP2R2A PPP2R2D RAPGEF1 RASGRP2 RPP30 SLC9A9 SMYD2 SNRPE SSR3 SSU72 TGS1 TMEM258 TSPAN31 UBE2H VPS25 XPO7 ZCCHC8 ZDHHC16

Column: supp_071423.119_Supplemental_Table_S2.xlsx-RFMN_NBC_SS_switch_VT-geneName; supp_071423.119_Supplemental_Table_S2.xlsx-RFMN_NBC_SS_switch_VT-geneID
Caption: Supplemental Material
Genes (7): EXOSC9 INSIG1 MLXIP PRMT1 TGS1 TSPAN31 USP10
